Paper: PMC11724082
Source: Rummagene, which extracts columns of genes from supplementary tables. Genes are given as human symbols even where the study used another organism, and not in the table's order.

Column: 41420_2024_2282_MOESM4_ESM.xlsx-Sheet1-Supplementary_Table_1_Primer_sequences_in_the_study
Genes (7): ALDH1A1, EPCAM, LGALS3, POU5F1, PROM1, SOX2, USP15
